Gene lists read by software from the paper's tables and supplementary files (Rummagene). Names were converted to human gene symbols, whatever the organism studied; row order is not kept.

Genes (413): ZNF641, CHRNA2, PCGF1, FAM162B, CDH22, ATP6V1B2, RNF26, BEND5, NSG1, MICU3, SUSD5, DNAJC4, PLCB1, NTHL1, RRP12, FBXO33, KCNT1, GABRA1, CCSER1, PRKAR1B, GCHFR, HERC6, WDR37, ZNF443, NOVA1, CDC7, BEND6, FAM216A, TTC39B, MATK, ZNF365, ZNF619, SAC3D1, SMIM24, OSTF1, FAM234B, FAM78B, TEX29, ACD, SMC1A, TBC1D19, NRSN1, NLN, ZNF576, ABTB1, KIF9, PKNOX2, ANKRD34C, LGI2, INF2, CDCA5, MIOS, MRPL15, TAF4B, NCALD, WDR89, TMEM243, CDH18, SLCO4A1, PIP5K1C, LAMB3, FIZ1, MAFB, MFGE8, EIF4E2, CHRM1, RWDD2B, KLF12, ATRNL1, STEAP2, RGS6, NLK, HR, ANKRD42, POU6F1, INA, PHYH, KLHDC9, RARB, GPR20, PVALB, ZMAT4, GMPS, TTLL12, TPGS2, ZCCHC3, SNTG1, ALOX15B, EPDR1, MKX, MRPL2, JADE1, METTL21A, PTK2B, ARG2, EXTL2, FKBP11, NR3C2, ANK1, FSTL4, NECAB1, KCNJ11, EIF5A2, NPAS1, SCRT1, OR2L8, PELI3, ZNF653, LRFN5, CYP2E1, IL1RAP, AARS1, SLC12A5, NRN1, GAS2, SPIB, CDT1, PLXDC1, ALOX12B, SLC16A14, TNNT2, SATB2, KPNA5, ZNF584, UBXN10, EPB41L3, PHLDA2, PIK3R1, TESPA1, SYT3, AKAP12, ODAD3, RAB37, ESYT1, VGF, ATP2B1, PRC1, CAMKK2, ASGR2, ANKRD9, ACTN4, TOX2, PLCB4, ENPP5, MRPS30, TM6SF1, MTFP1, CHCHD3, FBXO32, ABTB3, ETV6, RHBDL3, ALDH1A3, HSPA1L, RIMKLA, CABP1, PPM1L, NAPA, B4GALT7, ATP1A4, FES, HECW1, ELAVL4, RASD2, FMN1, IGSF3, CDKL1, MAP2K2, STAC2, TOMM40L, CDK14, MRPL12, SKIDA1, PLEKHG5, POLDIP2, ONECUT2, OSBPL1A, EPN3, HAGHL, ARHGAP26, TCOF1, RNF208, GABBR2, UCHL5, RTKN2, RPF2, LRATD1, MYH7B, GRIN2A, GPR161, FNDC4, MOB2, GNG13, UQCRC1, GHDC, TRIM32, SMIM43, COL5A2, ITGA2B, RTN2, BTBD8, PSMD12, LGI3, DUSP4, CACNA2D3, TPBG, TMEM25, DIRAS1, SBNO1, CDC42EP3, SLC16A7, TMEM223, HTR1F, KLF9, MAT2B, SEC62, NDEL1, APOL2, KCNC1, LRRK1, GABRB2, SHROOM3, AVPI1, SHROOM2, RILP, KLC2, MYO15A, KCTD9, RFPL2, SCN8A, KCNB1, ZYX, SLC35A4, NNMT, ISCA1, MAPK13, SYCE1, KIAA1549L, HAPLN4, SLC27A4, GLRB, CELF2, STAT4, SLC20A2, RHOBTB2, ZNF487, RNLS, FAM81A, YIPF5, SERTAD4, GFRA2, ALDH1B1, CAMK1G, ZBTB16, STAU2, EPB41, ELMO3, TUBGCP4, ADPRHL1, ORC5, CITED2, PREP, QPCT, KCNS2, SRPRA, PRSS16, NUDT22, ADRA1D, SCN1A, TP53TG3D, CORO6, PLEKHH3, TTBK2, ARL5B, PRAG1, NUAK1, CTXN3, MADCAM1, PCSK1, PRPS2, C6orf136, NOS2, CLEC2L, SAP30L, POFUT4, SLC45A4, RPH3A, RNF157, NIPA2, ADAM23, PICK1, KITLG, LOC730098, CACNG2, ZBBX, TRAF3, NDUFAF4, ST3GAL3, VAPA, LYPD5, MCAT, YPEL3, C11orf68, PPM1A, ZFYVE9, LRRC14, NTN4, DBNDD1, OPN3, LHPP, GALE, MAP4K2, EPHX4, KCNC2, TMEM170B, MAPK10, FLRT2, KCNS1, ITPR1, CAPS2, ATP5F1D, EIF1AD, FIGN, KCNC3, BAG5, PRICKLE1, SRXN1, KCNA3, CBLN4, PPP1CB, EGFL7, PNKD, PDE10A, NKX1-2, TSNAXIP1, PNLDC1, GLIPR1, NIPAL2, PRR3, RBFOX3, MYO5B, FOSL2, NPM2, ARC, TPK1, LY6D, TGFBRAP1, CPLX1, ANO5, NAP1L2, MAST4, EML6, GEMIN7, MRPL27, KCNA2, SLC29A1, WDR24, STEAP1, SHD, POPDC3, SV2C, TIGD3, CCDC39, CHN1, KDM7A, SYNDIG1, TSPYL4, TMEM38A, CA7, NEFH, MTMR2, HTR5A, H1-3, EIF2B2, SURF4, LRPAP1, IDH3B, TIMM22, OCEL1, MAD1L1, RELL2, FBLN7, RABIF, CHI3L1, LYNX1, KCNH1, LAPTM4B, TFB2M, EPHB6, FOSB, HCN1, SLC33A2, FAM20A, SLC35C1, PDK3, RFPL3, TCERG1L, TNFRSF4, SCN1B, CNNM2, IGFBP6, GPX3, CEBPG, PHKG2, WFDC2, SDSL, SPTSSB, SELENOO, FNDC10, MED31, MED21, LANCL3, SOWAHB
Column: 41537_2025_724_MOESM2_ESM.xlsx-PLS1-Gene_Symbol

Genes (608): PEX11A, IL1B, INSYN2A, PEG10, FAM241A, RYR1, PDLIM5, TNIK, IMPACT, SFMBT2, CD81, ZFP36L1, ZDHHC11, ZCCHC7, PABIR3, XRCC4, HLA-DPA1, ROBO1, ZCCHC18, BAG3, SOS2, PNN, STOM, NPC2, B3GLCT, ARHGEF19, LOXL3, SQOR, WSB1, TMPRSS5, NCAN, FCGBP, ZNF521, FADS1, TRPS1, IGFN1, TINCR, IQCH, MED29, AKR7A2, SYNPR, NPTX1, SNX13, XPO1, KCNMB1, NCAM2, VWA5A, UNK, ZNF438, JMJD7, ABCA1, DDAH2, THBS4, STXBP3, ITGAM, LHFPL3, CCN2, SMAD9, ARHGAP18, ADD3, RAB31, EPS8, AK4, EFEMP2, CPLX3, ATP2B4, EIF3H, HLA-DOA, SULF2, LGALS9C, LCP1, JPH4, AMZ1, SF3B3, MEX3A, TMEM233, TOX3, SP110, TKFC, RABGAP1L, FNDC3A, STK10, EFHB, DERA, WWC1, FAM171B, PAQR6, HIF3A, RPL10A, CCL19, DNAH9, OGG1, SLC44A2, FAM89A, WLS, OXER1, PCSK5, BTG3, RBM3, RAB34, PLEKHA7, CDH4, HADH, PTN, LDAF1, DAPL1, CNPY2, SRGAP1, IGDCC4, SWAP70, CKS1B, LOXL1, NEURL1B, CX3CR1, TMEM35B, LPAR6, MINDY1, SP5, NSMCE4A, KLHL1, FCHSD2, IFI16, RGS22, TSEN34, DOCK8, SPEG, BRME1, SREBF1, PLPPR1, CTDSP2, MILR1, CBFB, DCLK2, ARHGEF40, GINM1, HLA-C, HLA-DRB1, TLL2, AKR7A3, TMEM209, HCLS1, ETFRF1, CYFIP1, POMT1, CABCOCO1, PTGER4, ZNF345, LRRC36, NTNG2, SAMD8, KCTD7, CD99, ERBIN, CXCR4, C10orf105, FAM181B, NBDY, PCDH15, THAP6, TMEM42, BTBD17, CHD7, ALDH7A1, CCDC90B, GPD2, PLPPR2, KLHL13, SLC2A10, H2BC12, TECPR2, LIMS1, CCT6B, ANTXR1, UBTF, CA5B, RSPH9, ETNPPL, TBC1D26, VANGL2, EFNB1, SPATA13, MCM3, PSME2, P4HA2, KANK1, ELK3, ZNF436, FAM111A, ITGB2, SCN9A, FADS2, TRAIP, PCMTD2, PPM1N, DOK1, PTPN1, OLFML2B, EML4, AASS, ALG5, ZFP36L2, BRINP3, RBFA, SLC25A29, GNB4, SNRNP27, WDFY4, MBNL3, CAPS, TMEM215, ZSCAN2, GPC5, S100A10, PSMD9, SEC22C, SEMA3A, ZFHX3, STX2, BCKDHB, ALOX5, DNALI1, KLHL5, FBL, IL34, PTPRC, RPS29, HLA-DRB5, RSPH1, B3GNT5, SLC24A1, SEMA5A, GABRE, TMED10, RNF169, DENND11, RALGDS, ZNF234, IFI44, RHBDF2, TCF7L1, SCIN, TIMP3, SMAD1, GARIN1B, FAM181A, FYN, RPS27, ADGRA3, GLG1, SPARC, BNIP2, BTN3A2, LHFPL6, TEAD1, CD33, GPC2, LILRB4, MAVS, RPL37A, LIX1, ZNF880, C1orf54, SEM1, TP53INP1, TSPAN11, CSPG4, MYOF, APLN, TJP1, C19orf18, CENPU, MDGA1, CIAO2A, RAI14, PYROXD2, BCL2A1, SLC26A11, RAB13, BEND3, LGR6, SLC30A10, TBX19, EIF3D, RPS10, CPE, GSG1L, BIRC3, PLPPR4, PREX1, CARHSP1, BCHE, C12orf75, HMBOX1, SLC17A8, SLC2A4RG, NPAS3, LY86, HEBP2, SIN3B, TMEM263, ZNF480, FLNB, CMTM7, IQSEC2, SLC7A11, MCUR1, SYT6, ADRB2, CMTM3, CHST9, FOXO1, PLEKHH2, ANKRD6, DDIT4, APLNR, BTG2, KLRC2, CTSS, STMN4, ICE2, HMOX1, PTGER3, MCMBP, CPNE2, LCAT, MID1, GTF3C6, LATS2, SLA, FUCA2, DBN1, CFD, VCAN, NINL, SOX11, CPQ, RPL30, DTYMK, P2RY13, POLR3GL, SLX4IP, SYNJ2BP, SOCS6, ALMS1, ZNF501, PPP1R1A, ZNF577, HEYL, IFT74, TEKT2, PHLDB3, HLA-DMB, DHX58, CD209, KCNE4, VPS13B, PTP4A2, MYCN, NKAIN4, CXADR, PBX4, HFE, B2M, PUS7L, SIDT2, LEPROT, DPYSL5, CLTCL1, KXD1, MATN2, TMEM255A, SOX4, DIRAS3, CNMD, SAMD9, ATP6V0A4, SPTSSA, UBE2C, YPEL1, NPY, AQP1, PDYN, TIMP2, IDNK, ARB2A, CPAMD8, TRIL, ZNF107, GFRA1, ERC2, RPS6KA2, APAF1, CASP9, NIBAN1, RNASEH2A, BARD1, IFI30, KCNA4, SH3BP4, ZC3HAV1, GUSB, GLOD4, ARPC5, GPSM1, PLEKHA4, H2AZ2, L3MBTL1, NTSR2, PPP1R12B, RBM4, GLDC, FCGR2A, MYH3, LAS1L, KANK2, SNRPD3, PELI2, VAMP8, CDH6, SALL1, ARHGAP36, NR4A2, HLA-F, PLIN5, SHISA5, GNA12, DHRS9, FBRS, MARCKS, NPNT, CSGALNACT1, RASL10A, MARCO, RMDN1, CD19, LYRM9, COCH, WNT7B, THRA, TG, MMD, SASH1, LDOC1, FBXO15, RYR3, BBIP1, ANXA2R, ADGRG1, HS3ST4, HLA-DPB1, KCTD12, LMCD1, GGTA1, HYI, EGLN1, CTSO, BTG1, PDE2A, PDGFRA, PLB1, CELF3, ATF7, PARVA, PCOLCE2, VANGL1, TBC1D13, FIBCD1, ARHGEF26, ADAP2, PTPRZ1, LSM3, HSBP1, ZCRB1, ZNF831, ZNF277, IFI27L2, RPL6, UFL1, AQP5, ALOX5AP, OPRK1, SLC49A4, IGFBP5, IL33, TMC8, CEP131, FANCL, CD74, NR2F2, ZSCAN18, PMP2, FRMD3, FGD4, PBLD, BMP7, C1orf226, DCN, SPAG16, TP53I3, XKR8, SLC66A3, EEIG1, TMEM106A, PLXDC2, ARHGAP6, ANO2, SLITRK6, WDFY2, ALKAL2, TTC32, RPL12, COG6, SCN7A, SERINC5, SLC9D1, TLCD5, TUBA1C, GBP3, TTC7A, KLC1, CENPK, ANKDD1A, IQCK, NKAIN2, ZNF462, PELI1, CFLAR, EXOSC8, B3GNT4, DRAM1, PALLD, HLA-DRA, CTDSP1, DNER, LRP1B, WDR45B, BPNT1, APBB1IP, CENPVL3, MTTP, ANGPT1, URB1, TGFB3, TBL1X, ANXA1, SLC8B1, FANCG, HES1, PHF10, FILIP1, SMOC1, QTRT2, SUSD3, DDR1, DGKG, TAGLN2, ACOT2, ITPRIPL2, CASC3, COL18A1, FDXR, TTPA, ATAD2B, RGS9, IL4R, GFAP, SPHKAP, NEK9, HNRNPC, DCAF5, KCTD4, SYK, STMN3, CPVL, RGS10, POLA1, GLI3, CCDC77, HLCS, LIMK2, ROM1, LYPD1, GLUD1, SOX3, COMP, MYOM1, MLC1, TTYH1, CD44, NANOG, C6orf118, SMIM29, FIBIN, RAB3IP, IL13RA2, WIZ, GPC4, LRRC56, SNTB1, ARL8A, SPATA33, TTN, STAG3, BAMBI, NFIB, FAM117A, IL15, MYO10
Column: 41537_2025_724_MOESM2_ESM.xlsx-PLS1--Gene_Symbol

Paper: PMC12881435
